Gene lists read by software from the paper's tables and supplementary files (Rummagene). Names were converted to human gene symbols, whatever the organism studied; row order is not kept.

Genes (5): COMT DRD4 IGF2 OPRM1 ACTN3
Column: JBS-38-102864.nxml--Candidate_allele_or_genotype

Paper: PMC8670794
